Paper: PMC11725281
Source: Rummagene, which extracts columns of genes from supplementary tables. Genes are given as human symbols even where the study used another organism, and not in the table's order.

Column: copd-20-107.nxml-Table_5-Proteins_Genes
Genes (10): CDH2, INPP4B, SASH1, HCAR3, FOLR1, CLK2, MAP2K7, HCAR2, INHA, ARHGDIB
